Paper: PMC5915116
Gene lists read by software from the paper's tables and supplementary files (Rummagene). Names were converted to human gene symbols, whatever the organism studied; row order is not kept.

Column: oncotarget-09-17282.nxml--Gene_name
Caption: combination for reference genes, NormFinder selected RPL13A and CYC1, with a stability value of 0.0**2**  Primers for the candidate reference and target genesTBPHPRT1RPL13AGAPDHCYC1TUFM
Genes (6): CYC1, GAPDH, HPRT1, RPL13A, TBP, TUFM
